Source: Rummagene, which extracts columns of genes from supplementary tables. Genes are given as human symbols even where the study used another organism, and not in the table's order.

Genes (56): ENC1, MSRB1, IL27RA, KIR2DL3, PRSS23, IFNG, KIR2DS4, MYOM2, CCDC184, DDIT3, BPI, CXCL3, BEND7, LPXN, TLCD4, NOG, TMCC3, RNASE3, KIF4B, INTS6, METRNL, KLRK1, CXCL2, ROBO1, ADD2, NCF1, FEZ1, C16orf54, SEMA7A, KLRC4, MYADM, H1-4, PDYN, SRPK3, NR4A2, TTLL5, C1orf21, RUBCNL, C1QTNF3, LRRC4, SNX22, ANXA3, N4BP3, OR7C2, NUP210L, KLRG1, PCDH1, DNAAF3, AKR1C1, KLRF1, RGS16, LAIR2, HSPA5, NIBAN3, CREM, LRRK2
Column: main.nxml--GeneSymbol
Caption: three groups, 16 of them are oriented in or around a known protein-coding region (**Table 4**)  Analysis of the differentially expressed lncRNAs and adjacent protein-coding genesC18orf1PANK2NESSLC26A9C15orf38-AP3S2FNIP1ZNF248MPPE1DHRS12NFKB1CYP1B1GPRIN2SYT15 PPYR1 AGAP9 ANXA8FAM25C FAM25B ANXA8L1 FAM25GMLL5CCL4L11-MarZEB2GFOD1

Genes (15): SLC26A9, GFOD1, NES, LDLRAD4, MPPE1, ZEB2, PANK2, CYP1B1, FNIP1, NFKB1, KMT2E, ZNF248, CCL4L1, DHRS12, GPRIN2
Column: main.nxml--Associated

Paper: PMC7112653
